Paper: PMC7541357
Source: Rummagene, which extracts columns of genes from supplementary tables. Genes are given as human symbols even where the study used another organism, and not in the table's order.

Column: 12035_2020_2088_MOESM2_ESM.csv--Symbol
Caption: Differentially expressed genes identified in our meta-analysis of microarray primary GBM datasets collected from GEO and TCGA databases. (CSV 88 kb)
Genes (2092): PPP1R13B, HPCA, TMEM242, NEURL1, SNCA, ZDHHC22, DAB1, NRG3, SMIM3, CDH9, SLC7A14, ATP1A3, DDHD2, TESPA1, PFN1, SMIM10L2A, CEBPD, LDB3, FBXO41, MAPK9, RYR2, KCNG3, TPPP, CD68, ATP6V1B2, ZYX, PDE4DIP, SFRP4, GRIA4, PTPN12, CAB39L, FSTL5, ANK3, KCNMB4, ARPC5L, ZNF548, SLC30A4, ANKRD34A, CDKN1C, IQGAP1, CAMSAP3, CACNG3, EMILIN2, TBC1D24, EPHA7, MOBP, CMAS, CDK2, TBR1, ZNF365, NELL2, NALCN, RAB15, CPEB3, RNF175, SLC60A1, KCNJ6, NUPR2, SHTN1, CUX2, LATS2, ITGB1, EHD3, EEIG2, ACVR1C, CLCA4, FGFR3, CDH13, SOCS2, LRRTM2, MKX, KCNV1, FZD7, PTPRC, TAP1, ATP6V1G2, PRKD3, VAMP8, ITGB3BP, NUAK1, NBEA, RALYL, ENO2, RGS4, CLDND1, GPC5, NTRK2, MT-ND6, MRPS23, SDR16C5, TF, NRXN3, FKBP10, FBXW7, ODC1, TYMS, GNB5, KCTD1, MRAP2, ASPM, SCG3, SLC22A17, ADAP1, PSMA5, RPL10, PTPRR, DTL, RAPGEF2, CSMD1, NUDT11, SYNJ2, ADGRB3, KIF3C, SPRYD7, ME1, ITGA7, FABP3, WSCD2, FGF13, DDX25, PTPN5, GABBR2, HMG20B, ANKH, HS3ST3B1, PNMA6A, CPNE8, ECEL1, CRLS1, RASGRF2, C3orf80, LZTS3, SYNE1, MAML2, CDKN2C, LRRC7, REEP1, RAB13, KCNQ2, FAM204A, GDA, STYK1, MTUS1, STC1, CNTNAP2, NCAPG, SEC61A2, ADARB1, FLRT3, FAM149A, BDNF, RNF128, TCEAL3, IGSF8, BEND6, CCSAP, RP2, SVOP, PPP1R18, TP53, CPLX2, IDS, CA12, SCN2B, SMAD1, SEC24D, PDP1, GPR155, SLITRK5, RTN1, PPP2R2D, CRYZL1, ST6GALNAC5, RERG, PTPRN2, NT5DC2, MMP9, PAK3, NDC80, GPR85, CDS1, PRRX1, SPMIP1, ABCA2, MYO1B, NPY1R, GRIN2B, EMP3, ENTPD3, STMN4, GPR137C, SYN1, S100A10, APBA2, SLC2A10, AJAP1, LINGO2, DLG4, CADM2, MLLT11, SINHCAF, SLC12A5, PVALB, RERGL, FKBP1B, KCNK12, ECSCR, DRD1, MAP4, TMEM200A, SPTBN1, ATP6V1H, LYSMD2, PHLDA1, SERP2, PNMA8B, NTSR1, LPAR1, TRPM6, SPINT2, LRRTM3, NTN1, SLC16A14, SEC61G, ARX, PCLAF, MYOF, RAB27B, VXN, CDC42, ERMN, CXCR4, KLHL3, EPB42, RIPOR2, DNAJA4, HENMT1, AQP1, CALB2, CAPG, ARRB1, HS3ST2, SRPX, EPHA5, WAC, CALM1, MYRIP, ATP1B1, GHITM, TMOD2, SOAT1, CDCA7L, SCN8A, CRHBP, BCAS4, WDR47, BIN1, SEMA4D, NPTX1, SYNPO, ELN, HPRT1, SORBS2, PLTP, NPNT, CDH18, HCN1, CCDC80, BRI3, ATAD1, DOK6, FIGN, KIAA1217, GAS2L3, SOX4, GRIP1, ICAM5, FBXO32, MATN2, ZNF385B, FYRD1, NLK, BHLHE22, PCSK2, ECM2, GUSB, GART, HLA-DMA, SHC3, ATP2A2, PTPRZ1, TCEAL7, LMO4, STMN2, RAPGEF4, ECT2, SNAI2, RNF213, SYT4, GALNT17, SELENOM, CABP1, CBX6, DIPK1A, MAP1A, NRN1, NDRG3, FNDC5, MOG, CACNA1A, AAK1, BEX4, CYRIB, ATP2B2, PPP3R1, TXNDC17, LRFN5, THRB, CD44, ART3, EID2B, VIP, TMEFF2, GPX8, PDZD4, KCTD16, RBM11, NID2, SMKR1, DGKE, GRIN2A, HYCC2, SYNDIG1, DTNA, SLC6A1, PRDM8, ITGB2, MACROD2, MAP3K7CL, KNL1, SEC14L5, PLEKHH1, PKIA, CTSC, DOCK9, PTPRD, WLS, MAPRE2, PPP2R2C, NAPEPLD, IGSF21, SHANK3, PRRT3, APLN, NAPB, RPL18A, MPPED1, PROS1, CCDC102B, PHF24, NCS1, CDKN2D, GLIPR1, PLCH2, RAB26, MYO5A, TIMP1, TRIM47, DKK3, PLA2G2A, RABGAP1L, POPDC3, ADRB1, AK5, RELL1, STON1, CHGB, MICU3, PAIP2B, FILIP1L, AKR1C1, TPM4, PRDM2, RAPGEF5, CHGA, COL15A1, EVI2A, SELENBP1, PRKAR1B, TP53INP1, LGALS1, EPB41L3, TNC, KIF3A, GAD2, CDYL2, PLCXD3, PAQR6, DIRAS2, UBE2QL1, S1PR3, C1R, B4GAT1, S100A6, TAGLN2, BCL6, STK17A, GARNL3, NEXMIF, DEPP1, TUBA4A, FSD1L, DNAJC6, ACBD7, SLC16A3, HS6ST2, FBXL16, RAB6B, MAGI1, RPS6KA5, DEPDC1B, PITHD1, SAP30, STAT4, ANKRD29, DOC2A, ADAM22, GBE1, NFKBIZ, TPX2, PECAM1, CD99, MGAT3, VAMP2, GRM3, HAT1, LYRM7, ADD2, EIF5A2, TMEM121B, KIF11, PHF14, NOTCH2NLA, ANKRD9, ANO6, SEC61A1, GNAZ, AKAP11, RHOJ, LOX, COL1A2, CAMK2B, SVIP, CALY, SCG5, MPP7, TSPYL4, NCOA7, UGT8, SOX11, YWHAH, POSTN, TCEAL2, GDPD1, COL3A1, SNCB, PLEKHA1, JAKMIP3, PI4KA, TTC9B, KIAA0040, AKR1C2, SLC17A7, NID1, TAFA2, NDRG2, HLA-C, BUB1, STXBP5, TNFRSF12A, SCAI, SLC30A3, TULP4, HHIP, HAS2, PRKCB, IGFBP5, CKS2, DYNLT1, HSPA2, GMNN, NUF2, LIN7B, FXYD7, DACT3, CELF5, CD74, NXPH2, ACSL6, PIP4K2A, TPST1, CAMTA1, PTH2R, CA3, SERTM1, FBLL1, CPXM1, ATP2B3, DTWD1, HSP90B1, CDH19, NXPH1, ZNF706, RTN4RL1, SLC6A17, FA2H, TFPI, TRIM5, F13A1, FOXP1, BAIAP2, HECW1, LDOC1, CD58, SGSM1, MAPK8IP2, HSPA6, CDK1, GSKIP, ENPEP, SEPTIN6, ULK2, PALM2AKAP2, CHI3L2, ADAMTS9, LRP11, UNC13A, RCAN1, TAFA1, SPX, ATP6V1A, BSN, SCD, PCDHB16, C12orf76, SLPI, SGTB, UNC5A, TWSG1, ADIRF, SLC16A1, KIF14, GABRB2, DAB2, YAP1, IGF2BP3, SLC32A1, HDAC11, BEX5, SLC3A1, NR3C2, XPR1, PABPC1L, DLGAP2, MAP1LC3A, CNTN1, SLITRK4, ZFP36L2, MICAL2, TRIB2, CHEK2, C2orf80, SNCAIP, SOCS3, KCNQ5, ZNF804A, RIPPLY2, ARHGAP18, R3HDM1, NPTXR, DHCR24, RNF130, DHRS9, PPP3CB, FJX1, CACNA1E, ANXA3, RBP7, SEPTIN8, LYRM9, SNCG, LGI1, TTC7B, AGAP1, ERICH3, STOX2, CDKN3, DEPTOR, ZNF521, TRIM2, TYROBP, FAM81A, NOL4, CLIC5, SLC39A14, CMTM6, TMEM35A, TMEM125, CDCA7, EFHD1, CAMKK1, UNC5D, RGS7BP, C8orf88, ACTL6B, HES1, HELLS, MSI2, SYTL5, C1orf226, GABBR1, CLSTN3, KCNAB1, UNC79, WIF1, GPX3, CACNA1I, NEBL, CDH8, CPNE4, UBE2E2, GPR26, SLCO1A2, NETO1, PANX2, S100A1, MYOT, FAAH, PLCH1, PRSS8, CXCL14, CLEC2B, LMTK1, COL6A1, PPP1R14C, DBF4, CARNS1, TDRD9, ATP2B1, RGS7, LSM11, DGKB, PXK, RNF180, ZBTB42, GABRA5, A2M, KIAA1549L, SH3GL3, RAD51AP1, DCUN1D5, MAL, L1CAM, SSTR1, CAV1, PLK2, COL4A2, PSPH, MYCBP2, ATP1A2, ATCAY, PPP1R14B, ACTN1, EFNA5, BCAS1, TUBB6, PPIC, NRSN1, PLPPR5, KIRREL3, SYP, SPOCK3, NSG2, DDN, PLAT, NT5DC1, C1QTNF4, GRN, CELF4, PTX3, UQCRB, NGEF, SYBU, EEF1D, CA11, ANKRD46, HSPG2, ZNF25, RFX4, HTR2C, ZFR2, MTMR7, PPM1A, LNX1, RGS20, CARMIL2, B4GALT6, CELF3, LOXL2, CNN3, KLK6, CDH12, NIPAL2, ZC3H12B, PRR11, ARL6, LRRC17, AFAP1L1, NAP1L2, WDR17, AIFM3, TMEM151A, REPS2, P4HB, ATOH7, NINJ2, DPH3, NPC2, KRT15, GNAO1, S100A11, HLA-DQA1, TTK, RIMS2, JPH4, PHACTR3, GNG3, EGR4, C5AR1, IQSEC2, ZNF385D, HILPDA, SORCS3, ECPAS, ZWINT, PTBP1, PCNA, EPHX4, CHRDL1, FAM76B, LRRC3B, GRK3, HLA-A, SERPINA3, CSTA, BRSK2, CAMK2G, ARHGAP26, STX1A, ELAVL3, GABRG2, CEP55, SYNGR1, RCAN2, BCAN, RAP1GAP2, LHX6, ZFP36L1, NRXN1, STMN3, GLDN, C1S, SMC5, TRIM59, ASPHD1, CHN2, WDR7, KNDC1, EPCIP, GPRASP1, SST, SHCBP1, NEMP1, HOXB3, TNFSF13B, CASP1, MTHFD2, LONRF2, LSM8, NRP2, LAMC1, BTBD9, GREM1, DDR2, LMO3, MAP7, KBTBD11, PRDX4, CMTM5, KLHL2, DMTN, KLC1, TNR, LRRTM4, PPP4R4, CCDC92, FCER1G, JPH3, TOP2A, HSPB1, HIVEP2, OMG, VCAM1, TYRO3, TAC1, EPHA4, QDPR, CTNNA3, SFRP2, DCLK1, CAMKV, GUCY1B1, UNC13C, GPR65, GPD1L, SHC1, VSTM2A, ETS1, MRO, MBLAC2, YPEL3, RND1, CERCAM, CDKN1A, CUL3, ZRANB1, MDH1, SULF2, DLX1, FRMPD4, ELAVL4, FCGBP, PTPRT, COL5A1, MAST3, NTRK3, PPM1H, CTSS, YBX3, NDUFB8, PRKACB, ADARB2, CAMKK2, GJC1, ARHGEF12, SORCS1, GPR17, FLNA, ASCL1, MAP3K9, SH3BP5, ELAPOR1, KIAA0319, RAB11FIP2, TAF4B, ALDOC, SH3PXD2A, FANCI, GDAP1, TCF12, SLC1A6, NECAP1, DYNC1I1, HLA-G, TMEM151B, FAM107A, SCN4B, TCERG1L, GABRB1, KIAA0930, SLC24A2, PCP4L1, PTTG1, SOX2, SV2C, TARS3, WEE1, CENPK, APOD, ROGDI, BTBD8, RUNDC3B, TPM2, EIF4E3, OXR1, RASL10A, KIF1A, POGLUT3, SNRPE, CALD1, CGREF1, RAP1GAP, GABRB3, RHPN2, EFHC1, MAGT1, KLHDC8A, TXNL1, GRM1, AJUBA, SMC4, NECAB1, MMD, FAM234B, RAP1GDS1, FAM111A, CCN1, ACADSB, CAMTA2, PXDN, GFAP, KIAA0232, NUSAP1, TRIM14, VCAN, NEDD9, MAP3K21, KIF5C, TMEM170B, PGAP4, LRRC8B, ZC3HAV1, ANTXR2, ENTREP2, EIF4E, GNAI1, ENPP5, FAIM2, LAMB2, TMEM235, AP3B2, LYPD5, PRRG3, STUM, SLITRK1, UROS, ANGPTL2, S1PR5, SPMIP6, CACNB2, CHRNE, TENT5A, MAPRE3, KCNIP4, PELI3, CEP170B, FCGR2A, RASGRF1, SLC6A15, NCEH1, CACNA1C, CNST, SOX10, PIP5K1B, PTPRN, NEDD4L, CAMK1G, CCKBR, PHACTR1, PDS5B, LY6H, MEF2C, DIXDC1, SNRPG, IGFBP4, CNTN3, LASP1NB, TMCC2, PNMA3, ADD3, GABRA1, ASPHD2, CCDC50, SNORC, RAB11FIP4, MYT1L, FEZF2, KLHL32, TGIF1, INPP5F, ELOVL7, NPM2, RBP4, GLUD1, CPVL, NRIP3, CPEB1, SRRM4, CD163, TOLLIP, RCN1, ATP6V0E1, COL4A1, FBXL2, FAM133A, SPHKAP, MCTP1, SERPINA1, NAMPT, NOS1, CALU, LYZ, CA10, RAB39B, GRIN3A, DUSP26, APBA1, MSN, CPLX3, SH2D5, PREPL, C1orf216, CD63, PSMB9, CADPS2, NAP1L1, HMGB2, MDM2, LGALS3BP, NIPSNAP3B, RAB33A, IGDCC4, LIN7A, PAQR8, ATRNL1, FOXP2, KCNAB2, CNTNAP4, GBP1, ASPA, IL1RAP, NET1, B3GNT5, NRBP2, PNMA8A, MGP, EPB41L4B, GDAP1L1, SALL3, BCL11A, NDRG4, MBP, AGTPBP1, SH3PXD2B, HSPB3, PET117, BEX2, TFAP2A, ANGPT2, IPCEF1, PDYN, OAT, OLFM3, SYNJ1, HSPA12A, TUBB4A, RPRML, CCP110, PLPPR4, PRKAA2, NTN4, TMTC1, KCNJ2, ADAM9, TMX1, DRP2, AGTRAP, C1orf162, ARHGAP32, VSTM2B, RASD2, SOSTDC1, HIF1A, FBXO5, ITPR1, TTC9, RIT2, DGKZ, NCAM1, KCNJ4, ARFGEF3, TOM1L1, S100A8, CYRIA, TMEM144, RASGEF1A, HLA-DPA1, ERAP2, FRRS1L, SLC39A8, LAP3, AGAP2, PAK5, GADD45A, SFRP1, E2F7, MAPK10, SKA2, C1RL, YJEFN3, SHISA9, SLC17A6, COBL, FSTL1, CBX3, ETNPPL, SLC2A13, IER3IP1, ASPNAT, CACNG2, SCARA3, GBP2, MAFB, TENT2, SHMT2, FAM107B, TAGLN3, CAP2, NAP1L5, ENPP2, PSMB8, NDUFAF4, CDK4, NSMF, SLC35F3, CSRNP3, MTMR9, ANLN, SMIM13, IFRD1, CSRP2, FAM171A1, SRGAP3, MMP7, CLIP3, NEFH, GNAI3, MAP7D2, COL6A3, B3GAT1, JAG1, TCEAL6, CYP4X1, PLEKHM3, CSRP1, ZIC1, IDH3A, TSPYL2, CPNE6, NELL1, ATP9A, PSIP1, CAMK2N1, KIT, VIM, BGN, WTAP, PSTK, NRGN, TRIM22, SNPH, GRIN1, SNX30, CNKSR2, PEG3, FOXD1, NEUROD2, ESM1, SERPINH1, ZDBF2, METTL9, RFC5, MBNL2, MEOX2, GABRA2, PLEKHA4, CNTN4, CELF2, CD14, FREM3, PCOLCE, DSCAML1, RPLP2, KCNS1, CYB5B, PPP3CA, N4BP2, BRINP1, DPYD, C1orf52, DPY19L1, STX1B, CARTPT, LAPTM5, GLIS3, BCHE, FAM162A, ADM, GRM7, KCNA1, SHISAL1, SLC22A15, LDLRAD3, ATL1, ADCY2, RGMA, STXBP6, MVB12A, SYT1, PLLP, HABP4, PLA2G5, CHRNB4, PCDH9, ARHGAP44, HTR3B, CASK, HK2, FAM217B, NWD2, ERI1, RNF135, WNT5A, SSX2IP, KRT222, DESI2, FAM20C, CNRIP1, SRGAP1, KIF15, GABRA4, LACC1, BOK, SERPINI1, MTURN, ZCCHC12, ZBTB18, PPM1K, GPX7, CCNY, AKT3, MYRF, SEMA4A, TRPM8, MPC2, PDIA4, EGFR, NKIRAS1, GLS2, SCAMP1, SLC24A4, CEP126, KIF23, THEMIS, LPCAT4, ZMAT4, C1QB, SULT4A1, CLIC1, TMSB15A, KCNH3, BTN3A2, NCDN, KCNJ3, SNAP25, IBSP, RSPO2, NECAB2, NXPE3, C1QC, TENM2, NIBAN1, PGBD5, ARHGEF9, SCN3B, DUSP4, NTNG2, BIRC5, BEGAIN, ABCA1, TSPYL1, PCDHB7, NTSR2, RIMS3, TIMP4, CP, ZNF367, SCN2A, SHOX2, GNG12, APOC1, EFEMP1, GRIA2, MAL2, PCDH7, C11orf96, RAB3B, DUSP6, MS4A7, SLC8A2, NEFM, SLC31A2, PLEKHA6, MSR1, CAMK2A, LTF, RIT1, TEAD2, CYS1, PYGL, CBLN2, MCF2, PAK6, IGFBP2, GEM, CD200, PCDH19, VIPR1, STOX1, CHN1, IL17D, TCFL5, PRICKLE1, ACOT7, ANKS1B, EMP1, SYNGR3, COL6A2, RNF150, JAKMIP1, TMEM130, TERF2IP, GNS, MZT1, CNTN2, CTXN3, RAB9B, CDKL2, MCUB, TSPAN12, ARSJ, RBFOX3, ZBTB20, SEZ6L2, CEND1, GNG5, ANO5, INA, ATP8A2, HS6ST3, LYNX1, SCAMP5, RUNDC3A, PLCXD2, MAFF, ADCY1, KLHL7, OXCT1, GPR88, MACIR, DMRTA2, AFDN, MS4A4A, FAM131B, SSBP3, HLF, OGDHL, DNM3, RTN3, HPCAL4, MELK, NIPAL3, CACNA2D1, MAP6D1, KCNH8, PCDH10, IGFBP3, DDX39A, KCNQ3, NMT2, ABLIM2, CLASP2, COL8A1, AMPH, F2R, B3GALT2, FCGRT, SLC16A4, CACNA1B, MACF1, KHDRBS2, NGB, MCM2, KIF20A, LAMP5, RBMS1, TBC1D30, MAPT, RPN2, LDB2, PWWP3B, PRC1, MRC2, TMEM132B, COL1A1, SYT7, SLC6A13, CENPF, GRM5, FGF14, COX7B, PGGT1B, CENPU, HMGN1, TTBK2, ASRGL1, PHYHIP, FLRT2, SLC8A1, IGFBP7, TNFRSF10B, PRMT8, FAM50B, PRKCZ, MAP3K10, VAMP1, FAXC, FPR3, TREM1, RELN, KCNA2, MIGA1, CES4A, DRAM1, CDH10, MAD2L1, HAPLN4, PHYHIPL, NPY, SLC39A12, SRPX2, ID4, LYPD1, HERC1, C14orf132, PRKAR2B, SIDT1, NPL, HLA-DRA, TTLL7, CELF6, PDLIM3, MOAP1, CHRNB2, KCNC1, IGF2BP2, ITPKA, SOWAHA, SPOCK1, SYN2, N4BP2L2, LHX2, ARPP21, RBP1, ABCC3, PSD3, HECW2, CACNB4, TUB, CAV2, CPNE5, SLC9A6, GNAS, MSMO1, LINGO1, LARP1B, TSPAN13, BCL2L2, LAMB1, MYC, CYP46A1, TMEM59L, PDIA5, SV2A, KCTD8, SIK3, HOOK1, LRRC73, RSPO3, LRP2, KCNIP2, SPRY1, SLC8A3, DOCK3, CAMK1D, JPH1, NUDCD2, SERPINE1, RGS11, KIF1B, DOCK5, BASP1, PLIN2, ZNF540, PPP1R3B, CCN4, CALN1, TNFRSF1A, MCM3, MAG, CDH11, SRCIN1, VMP1, ZNF217, ZBED11, LGI3, PARP9, RDH10, RPS27L, HINT3, QKI, LIMA1, NDN, SEPTIN4, TANC1, ABR, NRP1, GBP3, TRNP1, PPP1R1A, CLDN10, FRMD3, CLEC5A, SLC43A3, KCTD4, P2RY12, CSMD3, BACE2, PRRG1, BRWD1, LY96, HIGD1A, FARP1, OTUD7A, SEPTIN7, AGAP3, ARHGEF7, STAB1, PDE2A, KIF5A, TLCD4, TMEM176B, RASAL1, CHIC1, ENPP4, GOT1, TLL2, AEBP1, RND3, ACTA2, C3, LMNB1, ZNF300, PIANP, MXRA5, CRISPLD1, FAM171B, CCK, GSTO2, PTPN3, BARD1, NUP93, SYNE2, PCP4, OLA1, PCLO, RNF41, PRR18, PKP4, SPARC, VCL, SH3GL2, PINK1, SNAP91, MYL12A, TUSC3, EMILIN1, SEPTIN3, MBD6, UNC80, GRIA1, RBM24, CORO6, PRRT2, JAM2, ACTL6A, ACTR3B, DLGAP5, KIF2C, LARP6, TAGLN, CLSTN2, CNNM1, CAPN3, SLC1A1, GDF15, ANO4, TACC3, FAM241B, IQSEC1, TMEM196, PLSCR1, RTN4R, XK, NRXN2, LRRC4C, ACKR3, CYB5R2, VEZT, ELFN2, PPP1R14A, GJB6, INSYN1, PSD, DPYSL3, MCM7, EEF1A2, TPRG1L, FNDC9, PPM1L, OSBPL1A, EIF4EBP1, CALB1, LPGAT1, GABARAPL1, TRUB1, FGF9, PTPN20, KCNK1, PPP1R16B, VEGFA, GPR83, PLAU, IL1RAPL1, BUB1B, PRKCE, PLCB1, CLCN4, LIMCH1, CFI, IFI30, GIPR, PPP1R21, CCND2, SV2B, ZNF536, TEF, C21orf91, FNDC3B, VANGL2, SAMD9L, SLC39A10, DUSP8, MCL1, STMP1, STEAP3, MAGEE1, NALF1, SEPTIN11, KCNB1, MAST1, TSPAN7, DPP6, SLC47A2, PLP1, BAZ1A, LGALS3, KIAA0513, TRPM3, CHD5, PLOD2, NOX4, ADGRL4, GLIS2, CDC20, FANCD2, SLC40A1, AURKA, LOXL1, RBBP8, TSPYL5, HTR2A, ANXA1, ALDH6A1, PNMA2, RPS8, ATP10D, PCOLCE2, EME1, ETV1, OPRK1, EPCAM, VSNL1, PGM2, IDI1, CCN2, IL13RA2, ITPRIPL2, RAPGEFL1, NLRC5, TMEM248, CHRM1, CRYM, ZFPM2, KCNMB2, ARHGEF4, LTBP3, HSD17B6, NTM, SMIM43, ST6GAL2, PLOD1, ERBB3, TSPAN6, SLC25A27, MTUS2, ZYG11B, GNAL, CRACDL, PPP1R1B, IDH1, GPR37, EPHB6, CHRM3, RAB40B, CCNB2, MFSD6, LHPP, ZDHHC11, GAD1, RIMS1, AMER2, CASKIN1, GABRD, GPR22, DNM1, RPS13, CABLES1, PBX3, EZH2, C1QA, C1orf21, NMNAT2, RBFOX1, NUP160, SLIT2, CREG2, PPFIA4, HLA-F, VSTM2L, FOXM1, PDLIM1, ANKRD24, TNFRSF19, ID3, HS3ST4, NASP, NCALD, PDZD2, TMEM178A, TP53I3, HAUS1, XKR4, SLC25A4, GNA13, CDK6, FBXL15, SYT13, RAB3C, CBLN4, NUPR1, NEUROD6, CARD16, ELAVL2, ELOVL4, H2AZ2, GPR158, IFI44, CD93, TAFA5, CNIH4, DSE, CYFIP2, LAMA4, KSR2, MAP2K4, ENC1, DACH2, PDPN, YPEL2, RUFY2, PLEKHB1, MATK, CBX7, PPFIA2, BST2, PLP2, CHI3L1, AMIGO1, EDNRA, GPR6, FGF12, ARPP19, ASIC2, PEX5L, ALDH1A1, GLIPR2, RPS15A, LRRC4, PTK2B, KCNMA1, WSB1, GIMAP2, WASF3, KLK7, NAP1L3, CLIC4, TGFBR1, ATP6V1E1, CD151, TRHDE, HMGCLL1, EPB41L1, PTGDS, TRIP6, ATP8A1, UHRF1, CDK5R1, PLCL1, RORB, NEDD1, DIO2, HLA-B, EDIL3, CRH, DPP10, ELAVL1, KCNT1, NEGR1, PLPPR1, RAB3A, INPP5A, CDK5R2, ANXA5, DLG2, GAS1, MMP2, BRI3BP, NES, ELMO1, RUFY3, GPNMB, PPP1R9A, KALRN, FREM2, CADPS, CTNNA2, IGIP, STXBP1, TCIM, ZNF280B, LUM, BEST3, USP46, FAM169A, APLP1, FAM13C, PTPRK, EMX2, HLA-DPB1, FUT9, TGFB1I1, BICD1, CNDP1, KDELR2, ENHO, TMT1B, CLMN, PBK, UBE2C, VOPP1, TPD52L1, SATB1, NIPA1, NDFIP2, LRP1B, TMEM45A, NPTN, ADGRA1, ERBB4, ATPAF1, KCNC2, SRGN, OPCML, KLK5, MDK, ST6GALNAC6, SOD2, NNMT, MAP2, CD276, WASF1, SUSD5, PAK1, CACNA2D3, PACSIN1, SPRY4, PDE1A, LPL, YPEL4, PRKCG, BCAT1, CNTNAP5, TENM3, STEAP2, GABRG1, LRRC2, BTG1, TUNAR, PITPNM3, PPM1E, OPALIN, GUCY1A1, RALGAPA2, DBI, SERPING1, WWTR1, COL5A2, ANO3, NKX6-2, FBXO2, BTRC, FN1, LANCL1, VSIG4, AGPAT4, DNAJC12, GAS7, CA4, FGFR2, GINS1, OPTN, PRSS23, LRR1, TNPO1, TSPOAP1, CAMK2N2, TGFBI, RUNX1T1, CNP, SLC25A18, TPM3, EIF4E2, WFDC1, BRSK1, CYP26B1, SYNPR, TMEM132D, MEST, NKAIN2, LSM5, PALLD, PARM1, PRSS3, NNAT, SOX9, KIF4A, EXOC4, DTX3L, MPL, IRAK1, SAMD12, BTG3, ST8SIA3, FAM124A, PIMREG, CAMK4, NMI, PNCK, ARHGDIG, GFOD1, SPP1, HOXC6, CRTAC1, CCNA2, HHATL, SLC25A23, NAV3, COX7A1, RFC4, FXYD1, TRIM36, TIMELESS, EPS15, SHANK2, ATP5MJ, CHEK1, EGR3, CMTM4, CTHRC1, CCNB1, ANXA2, S100A4, TEK, IFI16, THOC2, BEX1, RPH3A, SPOCD1, TOX2, C11orf87, TMEM268, HMOX1, PGK1, SPPL2A, CHST1, OLFM1, ZNF488, STAMBPL1, RGS1, CXCL10, GLT1D1, PGM2L1, NSF, ADAM11, TRAPPC6B, HOMER1, PALM, SRD5A1, SLC1A2, CCDC85A, SH3BGRL2, TMEM255A, TRAM1L1, ADAM12, ERC2, RPLP0, C16orf46, IQGAP2, SGIP1, GALNT9, NEFL, SMIM17, CMTM3, STXBP5L, TMEM150C, RBM47, UCHL1, ST18, C1orf115, MS4A6A, GLS, CPLX1, TLN2, DNAJC27, RXFP1, BBS7, DAAM2, AKAP5, GLRB, RRM2, RIMBP2, YBX1, BAG4, NPTX2, SECISBP2L, BTBD3, NMB, PPP1R3E, RUSC2, GPM6A, PPP1R3F
